Paper: PMC11130186
Source: Rummagene, which extracts columns of genes from supplementary tables. Genes are given as human symbols even where the study used another organism, and not in the table's order.

Column: 41368_2024_Article_306.nxml-Table_2-Gene_name
Genes (5): ANK1, CA1, HBB, SLC4A1, SNCA

Column: 41368_2024_306_MOESM1_ESM.pdf-2-Gene_Symbol
Genes (22): AMY2A, AP3M1, CYB5A, CYBA, FLNC, HAP1, HBZ, HMBS, HSPA2, MTHFD1, MYH13, NPEPPS, PGM3, RAB8B, RDX, SBSN, SCFD1, SEPTIN9, SI, SKP1, SNCA, TGM1

Column: 41368_2024_306_MOESM1_ESM.pdf-3-FLOT2
Genes (30): ALDH1A1, ANK1, APEH, ARHGAP1, BLVRB, BPGM, CA1, CA2, DDT, DDTL, F10, GOLGB1, HBA2, HBB, HBG1, HBG2, KPLCE, MACROH2A2, MYO5C, PAK4, PAK5, PRDX2, RNASE4, SLC4A1, SPTA1, STATH, TMOD1, TUBB, TUBB2A, TUBB2B

Column: 41368_2024_306_MOESM1_ESM.pdf-4-DSC1
Genes (29): ANG, ATIC, BPNT1, C4B, CHP1, CIMIP2B, CPB2, CST5, DPP7, DYSF, F11, FKBP1A, FKBP1C, GAPDH, HAGH, HBD, ITIH2, LSM1, MSL3, MYO18B, NCF2, NMI, NUTF2, PA2G4, PNP, SHC1, SPTB, TPP2, TUBB8B

Column: 41368_2024_306_MOESM1_ESM.pdf-5-CAPRIN1
Genes (21): AHSP, APOA1, BIN2, CLCN5, DDI2, DOCK2, FERMT3, H2AC21, IGLL1, IL23R, KLHL35, LOC102724971, MYH15, PGAM1, POTEE, POTEF, PSMC6, RHOB, SPTBN4, SRSF2, TXLNB

Column: 41368_2024_306_MOESM1_ESM.pdf-6-CPPED1
Genes (29): ACAT2, APMAP, APOB, CAB39L, GGH, GNPDA1, MOB1A, MOB1B, MYLK3, MYLK4, PDLIM5, PGAM4, PIM2, PPA1, PRDX6, PRG4, PSME2, RPIA, RPLP1, RSU1, SNRPG, ST13, TACSTD2, TPI1, UBE2D2, UBE2D3, UBE2L3, UGDH, VPS26A

Column: 41368_2024_306_MOESM1_ESM.pdf-7-1_S5N_PREP_G5P_S1V5_2
Genes (28): ADISSP, AGT, AHCY, APOD, CLC, CORO1B, CRKL, FBXO7, FETUB, GBP2, GFUS, H2AC19, H2AC20, IDH2, MACROH2A1, NEFL, PPBP, PRCP, PSMB3, PSMB5, PTBP1, RPLP2, RYR3, SELENBP1, STK4, SYK, UBE2M, XRCC6

Column: 41368_2024_306_MOESM1_ESM.pdf-8-PPP5C
Genes (26): AGA, AKR1E2, B2M, BTD, C8B, CCT4, CELF2, DBH, DRAP1, ENOPH1, EPB41, GLOD4, GPC6, IGFBP6, ILK, PDXK, PON1, PREP, RBP1, SEPTIN6, SERPIND1, SHMT1, TAGLN2, TRAP1, TSLIG1, UBA6

Column: 41368_2024_306_MOESM1_ESM.pdf-9-LGALS3
Genes (26): AKR7L, APOA2, CAPG, EPB41L1, EPB41L3, FLII, FMNL1, HCK, HK1, HK2, LGALS1, MPST, PFDN6, PFN1, PSMA8, PTBP2, PTPRC, S100A7, S100A7A, SAA4, SERPINA6, TMEM198, UBE2D1, UBE2D4, UBE2N, UFC1

Column: 41368_2024_306_MOESM1_ESM.pdf-10-IGHV3-49
Genes (27): ARPC5, BKGD, CAT, CPN2, EHD1, FCGBP, GDI2, GRB2, HEXA, HPR, LCAT, LGALS7, LXN, OLFM4, PGLYRP2, PLBD1, RAB21, RAB6C, RAB6D, RP2, S100A4, S100A6, SPTAN1, STX12, TKFC, TMSB4X, USP14

Column: 41368_2024_306_MOESM1_ESM.pdf-11-AKR7A2
Genes (22): AK1, ANXA7, APEX1, APOC1, BLVRA, CAP2, CAPZA2, GBE1, GP1BA, HRG, ITIH4, LAMTOR2, LAMTOR3, NCF1, PSMA7, S100A11, S100A9, STRBP, TXNRD1, UBE2NL, VAT1, VCP

Column: 41368_2024_306_MOESM1_ESM.pdf-12-BF_CPGE_R13_SBV_2
Genes (20): CAPZA1, COTL1, CPN1, CREG1, EEF1D, G6PD, H2AC25, H2AC6, HSP90AA1, HSPA1B, ITIH1, LDHAL6A, LDHC, LOC102723407, PAICS, QSOX1, RAN, S100A8, SAFB, SKAP2

Column: 41368_2024_306_MOESM1_ESM.pdf-13-PPER_D1_XS3V_3
Genes (25): ARHGDIB, C1QA, CD14, CNN2, CRABP2, CSTB, FGG, GPI, H2AX, LRG1, LYPLA1, MAPK14, MST1, PEBP1, PZP, RAB15, RAB35, RBP4, RPS18, S100A12, SHBG, SOD1, TBCB, TSN, XPNPEP3

Column: 41368_2024_306_MOESM1_ESM.pdf-14-NCCRP1
Genes (25): ACSL1, ARPC3, ASAH1, C4A, CASP1, CD5L, CDC37, CP, CTBS, FN1, H2AC1, HMOX2, HNRNPA1, IMPA1, LYN, MYO5B, NANS, PPIAL4C, PPIAL4D, PPIAL4E, PPIAL4G, PSMB8, PSME1, SERPINA5, VWF

Column: 41368_2024_306_MOESM1_ESM.pdf-15-DPYD
Genes (28): ANXA11, ANXA6, C8G, CALR, CAP1, COPE, CYRIA, DCPS, ETFB, GDI1, GLRX, HEXB, HNRNPF, ISG20, ITGAM, LSM2, NAMPT, NSF, OTUB1, PF4, PF4V1, PRTN3, PSMA4, PTPA, RPL18, S100P, SERPINB10, WDR1

Column: 41368_2024_306_MOESM1_ESM.pdf-16-GRHPR
Genes (22): ABRACL, ACTL6A, APOE, C3, CCS, CFHR1, CLINT1, CRNN, CST7, ENO2, GPX1, GSN, GSTP1, GUSB, GYG1, HSPA1L, MYL12A, NIT2, PSMA1, PSMA2, SNRPD3, TMSB10

Column: 41368_2024_306_MOESM1_ESM.pdf-17-S100A2
Genes (26): ADSS2, BST1, C5, CAPN1, CR1, CR1L, CRP, DBI, DSG3, FGR, GGCT, GRN, GSTM1, GSTM2, GSTM4, H3-7, HNRNPH1, HNRNPH2, HSPA9, IQGAP1, KYNU, MYL6, NADSYN1, PTBP3, UBE2I, UBE2V1

Column: 41368_2024_306_MOESM1_ESM.pdf-18-CANX
Genes (26): A2M, ARG1, ARPC2, ATRN, COX6B1, DDX6, DPYSL2, ELANE, FCN2, FRMPD1, GPX3, H2BC12, H2BC12L, H2BC13, H2BC14, H2BC15, H2BC18, H2BC5, H2BC9, HINT1, LTA4H, MGAM, PDLIM7, PSMB2, PYGL, SERPINF1

Column: 41368_2024_306_MOESM1_ESM.pdf-19-ACTR2
Genes (27): AP2M1, APOL1, ARPC1B, BCHE, CAPZB, CFL2, CTSC, DLD, F13B, HNRNPR, HSPA8, LDHB, LSM6, MAGOH, MAGOHB, ME2, MMP8, NAPRT, NT5C2, PDCD10, PGK1, RAB1A, SEC13, SERPINF2, SMS, SYNCRIP, YARS1

Column: 41368_2024_306_MOESM1_ESM.pdf-20-APN32PC3_2PCE_2_SV_1
Genes (26): ANXA4, ARPC4, C7, CFB, CLU, CTSG, EEF1G, GLO1, HK3, KRT1, LAP3, LMAN2, MIF, MYL6B, NCF4, NPM1, PDIA6, PGM2, PKP1, RAP1A, RPLP0, SELL, SNRPE, VASN, VNN2, WARS1

Column: 41368_2024_306_MOESM1_ESM.pdf-21-SUMO3
Genes (28): ACTC1, ALDH1A3, ARHGDIA, ATP6V1E1, COPZ1, CORO1A, FGB, FLNA, GSS, KNG1, MMP9, OLA1, PADI2, PDCD6, PEPD, PGK2, PLD3, PSMB4, PTX3, RALA, RALB, SUMO2, SUMO4, TLN1, TMPRSS11D, TUBB4A, WAS, ZG16B

Column: 41368_2024_306_MOESM1_ESM.pdf-22-UBA1
Genes (27): ACTA1, AP1B1, APOM, ARCN1, CAMP, CTSH, DCTN1, ENO1, GRK2, GSTO1, HARS2, HP, HPX, ITIH3, KPNB1, LSP1, MTPN, MUC7, MYH3, OLR1, POLR3A, PON3, RAC3, RAP1B, RHOC, VCL, VTN

Column: 41368_2024_306_MOESM1_ESM.pdf-23-PARK7
Genes (28): AKR1A1, ANPEP, CLIC1, CPNE1, CSK, CTSA, CUTA, FCN3, H3-3A, H3-4, H3C15, H3C7, HSP90B1, ICAM3, MATK, MDH1, MSN, MTAP, PDIA3, PSMB9, QPCT, RAB1B, RAB35, RAC2, RPL38, TLN2, TPD52L2, UNC13D

Column: 41368_2024_306_MOESM1_ESM.pdf-24-BPI
Genes (27): AHSG, BANF1, CCT8, CD93, CFH, CFHR5, CFL1, CTSS, CYCS, DNAJC8, EPRS1, ERH, FBLN1, H2AZ1, H2AZ2, IDH1, JUP, LAMP2, NPC2, PPIAL4A, RAB10, RAB2A, SET, SETSIP, UROD, XRCC5, YWHAE

Column: 41368_2024_306_MOESM1_ESM.pdf-25-ALDOC
Genes (26): AFM, ALCAM, ANXA3, AP2B1, DBNL, DDX24, GSR, H2BC1, H3Y1, H3Y2, HRAS, ILF2, KRAS, LDHA, NRAS, PDCD6IP, PFKL, PRPF19, PSMA3, PSMA6, PYGB, PYGM, RAB11A, RAB11B, RHOA, RPS8

Column: 41368_2024_306_MOESM1_ESM.pdf-26-IGLV3-25
Genes (29): ACTN1, AK2, ALDOB, ARF5, C8A, CBLB, CFD, CIRBP, CLTC, DES, EML4, ERO1A, GALE, GMPR2, GNS, INA, LTF, MYG1, NEFM, ORM1, PLG, PLPBP, PROS1, PRPH, PSAP, RAB5C, RNASE2, RPE, TOLLIP

Column: 41368_2024_306_MOESM1_ESM.pdf-27-IGKC
Genes (27): APOH, ATP5F1A, AZGP1, CCT2, CLEC3B, CUTC, DDX39A, EFHD2, EIF4A1, ELOB, EPX, HNRNPM, IGLL5, KRT9, LUM, MLEC, MYDGF, MYH11, PGLS, PRKCD, SIGLEC14, TALDO1, TPM3, TXNDC12, U2AF2, UTRN, YBX1

Column: 41368_2024_306_MOESM1_ESM.pdf-28-RAB2B
Genes (27): A1BG, ATP6V1G1, C6, CAPNS2, CCDC6, CCT6A, CFI, CRTAC1, DDB1, DPP3, F12, GC, KLKB1, KPRP, LAMTOR5, LCP1, MPO, MYL9, NAGK, NDRG1, ORM2, PGM1, PSMB6, RAE1, RPL10, TKT, VASP

Column: 41368_2024_306_MOESM1_ESM.pdf-29-ERP29
Genes (27): ADA2, C1S, CALM1, FLNB, GCLM, HNRNPA3, ITGB2, KIF26B, LCN2, LGALSL, MAN2B1, MASP1, MNDA, MYH10, PCBP1, PSMA5, PSMB1, RAB5A, SDCBP, SIRPB1, SIRPG, STX7, TF, TIMP2, UBA52, UBB, UBC

Column: 41368_2024_306_MOESM1_ESM.pdf-30-RAB7A
Genes (24): ADK, ALAD, C9, CCT7, CTTN, DEFA1, DEFA3, F2, FBP1, HNRNPD, HNRNPU, HSPA5, LAMP1, LMNB2, MPP1, NME2, NUDC, PLIN3, PPIA, RHOG, RPL4, SNX5, SPTBN1, TXN

Column: 41368_2024_306_MOESM1_ESM.pdf-31-PLS1
Genes (23): ADSL, ANXA1, AZU1, C1R, CDA, CDC42, COL6A5, DEFA4, FH, H4C1, MYH1, MYH2, MYH9, NEDD8, PTPRJ, RBMX, S100A13, SERPINA2, SERPINA3, TCN1, TCP1, TXNRD2, VIM

Column: 41368_2024_306_MOESM1_ESM.pdf-32-IGFBP3
Genes (23): ACTA2, ACTG2, ACTN2, ACTN3, ACTR3B, AKR1B10, ALYREF, AMBP, BCL2L15, CASP3, CBX3, CFHR2, CTSZ, CYBB, DDX39B, ELFN1, FDCSP, GANAB, GLUD1, GMPPB, ROCK1, RPEL1, SRP14

Column: 41368_2024_306_MOESM1_ESM.pdf-33-APOC3
Genes (25): APOA4, CASP6, CCDC47, CCT5, COL14A1, DHX9, ENO3, ERP44, FCN1, GOLGA3, H3-5, IL1RAP, MDH2, METTL18, P4HB, RAB5B, RAB6A, RAB6B, RPL10A, RPS11, SRSF7, SSB, TXNL1, YWHAG, ZYX

Column: 41368_2024_306_MOESM1_ESM.pdf-34-EIF4A2
Genes (24): ANXA2, CAPNS1, CHIT1, CNDP1, COMP, CS, ESD, FGA, FGL2, GAA, GFM2, HGFAC, HSPD1, LSM4, LYZ, MVP, OPLAH, PLEC, RAB18, RPL22, RPS27A, RPS3A, TUBB6, YWHAQ

Column: 41368_2024_306_MOESM1_ESM.pdf-35-LPA
Genes (27): ACTR3, AKR1B1, ALDOA, BAG3, CBX1, CLTB, CORO1C, CST3, CTCFL, DSG1, EIF6, GALNS, H1-2, HNRNPAB, HNRNPK, LASP1, PCBP2, PCBP3, PITHD1, RAB11FIP1, RBM39, RNASET2, RNPEP, RPL3, RPS14, SDC1, USO1

Column: 41368_2024_306_MOESM1_ESM.pdf-36-HSPA4
Genes (24): ANXA5, C1QC, COL1A1, CTSD, DCXR, DEK, DHX58, EEF2, EIF3I, GCA, HSP90AB1, KRT2, MAT2A, NMT1, PKM, PSIP1, RCSD1, RNH1, RPS6, SERPINC1, SPRR2G, SPRR3, YWHAH, YWHAZ

Column: 41368_2024_306_MOESM1_ESM.pdf-37-PGGT1B
Genes (21): ARHGEF6, C1QB, C4BPA, C4BPB, CBR1, CPNE3, FABP5, HSPE1, LSM7, MZB1, PDIA4, PFDN2, PPIB, PROC, RALY, RBMXL1, SAA1, SAA2, TPM1, WIPF1, YWHAB

Column: 41368_2024_306_MOESM1_ESM.pdf-38-NCL
Genes (26): ABCA1, ACTRT1, AIF1, ANXA10, ARSA, CTSB, HEBP2, ITGAD, ITGAX, LAMB4, LGALS3BP, LMNB1, LSM5, NSFL1C, OSTF1, PTGR1, RANBP1, RBM8A, RHOJ, RHOQ, SERPINB8, SERPINB9, SERPING1, SERPINI2, TPM4, TYMP

Column: 41368_2024_306_MOESM1_ESM.pdf-39-IGHV3-74
Genes (24): ACO1, C1RL, CD177, CPNE2, CPNE4, CPNE5, CPNE6, CPNE7, CPNE8, CPNE9, HARS1, IAH1, ILF3, IVL, LSM3, PKLR, PRDX1, PRDX4, RPS3, SERPINA7, TGM3, TMEM87A, TTR, TXNDC5

Column: 41368_2024_306_MOESM1_ESM.pdf-40-RETN
Genes (29): ACTN4, ADH5, AGL, ALOX15, ARF1, ARF3, ARSB, BASP1, CD59, CNPY2, DCTN2, DOK3, ECM1, FSCN1, GMFB, HCLS1, IFI35, IL36G, LPO, MYH7, PAK2, PFDN1, PLS3, PRKCSH, RAB27A, RPS28, SERPINA1, SNRPA, TUBA1C

Column: 41368_2024_306_MOESM1_ESM.pdf-41-PGLYRP1
Genes (28): ATP5F1B, CD44, CNPY3, FKBP2, FKBP4, GLUL, GMFG, HABP2, HNRNPCL2, HOPX, IGL, KCTD12, LMNA, MYH6, PABPC1L, PAK3, PLGLB2, QDPR, RAB14, RNASE3, RPL12, SELENOP, SERPINB5, SPRR2A, SPRR2F, TBCA, TFF3, TMOD3

Column: 41368_2024_306_MOESM1_ESM.pdf-42-APOC2
Genes (25): BRK1, C6orf58, CFP, CKB, CRYZ, CTCFL, DDX23, EZR, FABP4, HDGF, HMGB1, HMGB2, HNRNPCL4, IL16, KIF5B, MAP4, MATR3, MRC2, NME1, NSUN7, PABPC3, PADI4, SPINT1, SPRR2D, STMN1

Column: 41368_2024_306_MOESM1_ESM.pdf-43-LAIL1R_PAE1_2_SV_1
Genes (26): A2ML1, ACLY, ADD1, CALML3, CNDP2, CRISP3, DNAH5, EEF1A1, FAM107B, FOLR2, GPR156, HNRNPL, IL36A, KRT6B, MYO1F, PABPC1L2A, PABPC5, PRB2, RALYL, RPL7A, SERPINB1, STMN2, TNNC2, TUBB8, UGP2, XPNPEP1

Column: 41368_2024_306_MOESM1_ESM.pdf-44-PLGLA_PLGLB2
Genes (26): AMMECR1L, APRT, CFHR3, CYRIB, DSTN, EDF1, EEF1A2, FKBP3, FOLR3, GLUD2, GOT1, MUC5AC, MUC5B, NAXE, PABPC1, PGAM2, PRDX5, PRSS27, RAC1, RANBP3, RPL5, SERPINB3, SOD2, TXNDC17, USP15, WFDC2

Column: 41368_2024_306_MOESM1_ESM.pdf-45-VA_G1ER
Genes (31): ACTR1A, ACTR1B, ATOX1, CA3, CAST, CDH1, COPG2, CORO7, CRK, DNM2, GCLC, GUK1, H1-10, HMGB3, HSPA4L, HSPH1, IL1RN, LYPD3, MOSPD2, PABPC4, PHPT1, PI3, PIGR, PIP, PSPH, RPS21, SLPI, STIP1, TMEM131, TPT1, TUBB4B

Column: 41368_2024_306_MOESM1_ESM.pdf-46-NARS
Genes (28): AGRN, APCS, ARF4, ARHGAP25, ARHGEF1, ATP6V1E2, BPIFB2, CARHSP1, CBR3, CLCA4, CST1, EIF5A, H1-3, H1-4, HIP1, KLK1, KLK13, LAD1, MYH7B, PCBD1, PTMS, RPS12, RPSA, SERPINA4, SFN, SPRR1A, SPRR1B, TTLL1

Column: 41368_2024_306_MOESM1_ESM.pdf-47-EIF5A2
Genes (28): CHI3L1, CMPK1, CNRIP1, DCD, DCN, DMBT1, DSC2, DSP, EEF1B2, EIF5AL1, H1-1, H1-5, H1-6, HSPB1, KLK6, MYH14, PADI3, PLEK, PPL, PRSS3, PSMB10, RBM3, SCRN1, SERPINB13, SRSF3, TDRD1, TST, ZNF185

Column: 41368_2024_306_MOESM1_ESM.pdf-48-RPS19
Genes (28): ADIRF, ALDH3A2, ALDH3B1, ALDH3B2, AMY1A, AMY2B, ANXA8L1, APOBR, ASS1, ATP6V1A, C2, CST2, CST4, DSC3, H1-0, H6PD, HMGN1, IGFBP2, LCN1, NECTIN4, PDLIM1, PMP2, PRH1, S100A14, SERPINB4, SLURP1, SPINK5, TUBA4A

Column: 41368_2024_306_MOESM1_ESM.pdf-49-PDCD5
Genes (15): ADORA2A, CSRP1, EIF1, EIF1B, EIF2A, FTH1, HMGN2, IL36RN, KLK7, MASP2, PTGES3, RNASE1, RPL29, RPS25, RRBP1

Column: 41368_2024_306_MOESM1_ESM.pdf-52-Unnamed_0; 41368_2024_306_MOESM1_ESM.pdf-52-gene
Genes (28): ABL2, AKAP12, C2CD4B, CALU, COL11A1, CPXM2, CSF2RB, CYP1B1, ESAM, FAT1, GGT5, HSP90B1, MTUS1, NAMPT, PDGFRA, PIK3R3, PLAU, PXDN, RAB31, RGS3, SFRP1, SLC6A6, SLIT3, STAB1, TNFAIP2, TNFRSF12A, TUBA1C, XBP1

Column: 41368_2024_306_MOESM1_ESM.pdf-53-Unnamed_6; 41368_2024_306_MOESM1_ESM.pdf-54-Unnamed_6
Genes (32): ATF3, BMPR2, CFH, CRIM1, CTSB, DLC1, DST, EMCN, FILIP1L, GLUL, GRN, HES1, HSPA1A, HSPB1, HTRA1, ICAM1, KLF4, LAMA4, LGALS3, MAP1B, MCAM, NFIB, NR2F2, RAMP3, RHOB, S100A13, SERPINF1, SERPING1, SERPINH1, TSC22D1, VCAM1, WWTR1

Column: 41368_2024_306_MOESM1_ESM.pdf-55-Unnamed_6; 41368_2024_306_MOESM1_ESM.pdf-56-Unnamed_6
Genes (32): ADAMTS1, ADIRF, C1R, CAV1, CCN1, CCN2, CD74, CD9, CEBPD, COL4A1, COL4A2, COL6A2, EGR1, EMP1, ENG, EPAS1, FBN1, FSTL1, GNG11, GSN, HSPG2, IER3, IFI27, LGALS1, MYL9, NNMT, PDLIM1, PECAM1, PLPP3, PRSS23, TIMP1, TIMP3

Column: 41368_2024_306_MOESM1_ESM.pdf-67-Unnamed_6; 41368_2024_306_MOESM1_ESM.pdf-68-Unnamed_6
Genes (28): ACKR1, ADGRL4, AQP1, BMPR2, C2CD4B, CD93, COL15A1, CSF2RB, CSF3, DUSP23, EMCN, ENG, HSPG2, ICAM1, NCOA7, NPDC1, PDLIM1, PECAM1, PRCP, RAMP3, SELE, SELP, SLCO2A1, SPARCL1, TM4SF1, TSPAN7, VWF, ZNF385D

Column: 41368_2024_306_MOESM1_ESM.pdf-69-Unnamed_6; 41368_2024_306_MOESM1_ESM.pdf-70-Unnamed_6
Genes (32): A2M, ADAM15, ADAMTS9, CALCRL, CAV1, CLDN5, CLU, CRIM1, DLC1, HEG1, HYAL2, IFI27, IGFBP7, IL33, IL3RA, ITGA6, MCTP1, MMRN2, NFIB, NUAK1, OLFM1, PALMD, PCDH17, PKP4, PLVAP, RAI14, RAMP2, RCAN1, RNASE1, TGM2, VWA1, WWTR1

Column: 41368_2024_306_MOESM1_ESM.pdf-71-Unnamed_6; 41368_2024_306_MOESM1_ESM.pdf-72-Unnamed_6
Genes (32): ADIRF, ARHGAP29, CD200, CD34, CDH5, CLEC14A, CNKSR3, CPXM2, CRIP2, CYP1B1, DIPK2B, DNASE1L3, DUSP6, EGFL7, EPAS1, GNG11, HES1, ITGB4, KCTD12, LIFR, MALL, MEOX1, NOSTRIN, PREX2, RND1, SNCG, SOX18, SPNS2, SPRY1, TGFBR3, THBD, TM4SF18

Column: 41368_2024_306_MOESM1_ESM.pdf-73-Unnamed_6; 41368_2024_306_MOESM1_ESM.pdf-74-Unnamed_6
Genes (32): ABLIM1, APLNR, APOLD1, BCAM, CAVIN2, CCL14, CD9, CFI, CLDN11, CYYR1, ELOVL7, ERG, ESAM, FAM167B, FLNB, FZD4, GJA1, HLA-DRB5, LAMP3, LMO2, MARCKSL1, MMRN1, MPZL2, NEURL1B, NR2F2, RAB3C, RHOJ, ROBO4, S100A16, TAMALIN, THBS1, TNFSF10

Column: 41368_2024_306_MOESM1_ESM.pdf-75-Unnamed_6; 41368_2024_306_MOESM1_ESM.pdf-76-Unnamed_6
Genes (32): ABL2, ADGRG1, APLN, C7, CCDC3, CDKN3, COL17A1, CST3, CYGB, DYSF, EPHA2, FAM107A, FLT1, HLA-DRB1, INHBB, INSR, JAG1, LAMC2, LHX6, MCAM, MED24, NOS3, PDLIM4, PPFIBP1, PTAFR, RAPGEF5, S1PR1, SVIL, TEK, THSD7A, TINAGL1, TNXB

Column: 41368_2024_306_MOESM1_ESM.pdf-97-Unnamed_6; 41368_2024_306_MOESM1_ESM.pdf-98-Unnamed_6
Genes (30): AEBP1, APOD, ASPN, C1R, C1S, CCDC80, CFD, COL14A1, COL5A2, COL6A1, COL6A2, COL6A3, CTSK, CXCL12, CXCL14, DCN, FBLN1, FBN1, FGF7, IGFBP5, LRP1, LUM, MMP2, MT2A, NNMT, PCOLCE, PTGDS, RARRES2, SERPINF1, VCAN

Column: 41368_2024_306_MOESM1_ESM.pdf-99-Unnamed_6; 41368_2024_306_MOESM1_ESM.pdf-100-Unnamed_6
Genes (32): C3, CDH11, CEBPB, CEBPD, CFH, COL5A1, EDIL3, FBLN2, FGFR1, FMOD, FN1, FSTL1, GAS1, HTRA1, IGFBP4, ITGBL1, MFAP4, MRC2, MXRA5, MXRA8, OGN, OLFML3, OMD, PDGFRA, PRRX1, SERPING1, SOD3, THBS2, THY1, TIMP1, TNFAIP6, TWIST1

Column: 41368_2024_306_MOESM1_ESM.pdf-101-Unnamed_6; 41368_2024_306_MOESM1_ESM.pdf-102-Unnamed_6
Genes (32): BGN, BICC1, C11orf96, CALD1, CALU, CD248, CLEC11A, CST3, EMILIN1, FRMD6, ID4, IGF2, ISLR, ITGB5, LGALS3, LGALS3BP, LRRC15, MDK, PDGFRB, PLAC9, PLEKHA5, PRRX2, PRSS12, PTGFR, RND3, SELENOP, SFRP1, SLIT3, SPATS2L, SSPN, TMEM176B, WNT5A

Column: 41368_2024_306_MOESM1_ESM.pdf-111-Unnamed_6; 41368_2024_306_MOESM1_ESM.pdf-112-Unnamed_6
Genes (27): AEBP1, APCDD1, C1R, C1S, COL12A1, COL5A2, COL6A1, COL6A2, COL6A3, CTSK, CXCL1, CXCL13, DCN, DIO2, FBLN2, FBN1, FMOD, IGFBP2, LUM, MMP2, PAPPA, PCOLCE, RARRES2, SOD2, THY1, TWIST1, WNT5A

Column: 41368_2024_306_MOESM1_ESM.pdf-113-Unnamed_6; 41368_2024_306_MOESM1_ESM.pdf-114-Unnamed_6
Genes (32): ADM, CCDC80, CEBPB, COL5A1, CTHRC1, CXCL12, FAM20C, FST, FSTL1, GAS1, IGF2, IGFBP4, IGFBP5, LTBP2, MASP1, MT2A, MXRA5, NNMT, PDGFRA, PHLDA1, PRSS12, PRSS23, PTGDS, RORB, SERPINF1, SERPING1, SFRP2, TCIM, THBS2, TIMP1, TMEM176B, TWIST2

Column: 41368_2024_306_MOESM1_ESM.pdf-115-Unnamed_6; 41368_2024_306_MOESM1_ESM.pdf-116-Unnamed_6
Genes (32): ADAMTS2, ANGPTL2, ANTXR1, BGN, BICC1, CALU, CDH11, CEBPD, CHI3L2, CPE, CRABP1, DDR2, EFEMP1, EGFL6, F2R, FBLN1, FGFR1, FN1, GREM1, IL1R1, MME, MRC2, PDGFRB, PRRX1, PRRX2, RND3, SAA1, SOD3, STEAP1, TMEM176A, TNFAIP6, VCAN

Column: 41368_2024_306_MOESM1_ESM.pdf-117-Unnamed_6; 41368_2024_306_MOESM1_ESM.pdf-118-Unnamed_6
Genes (31): BPGM, C11orf96, CALD1, CFH, CHN1, COL14A1, CRABP2, DSEL, EDIL3, EMILIN1, FRMD6, ITGB5, LBP, LGALS3, LGALS3BP, LOXL2, LPAR1, LRP1, LTBP1, MXRA8, NID1, PCSK5, PLEKHA5, PSD3, PXDN, RAB31, SGCB, SLC39A14, SPATS2L, STEAP2, TSPAN11

Column: 41368_2024_306_MOESM1_ESM.pdf-119-Unnamed_6; 41368_2024_306_MOESM1_ESM.pdf-120-Unnamed_6
Genes (31): ANGPT1, APOE, ASPN, C3, CD82, COL4A1, CP, CYP7B1, DEPP1, ECM1, EFEMP2, F3, FILIP1L, FKBP10, HTRA1, IL34, ISLR, LAMA4, MFAP4, MOXD1, MT1E, NTM, PALLD, PLXDC1, PMEPA1, PTK7, S100A13, S100A4, SCARA5, TNFRSF12A, VCAM1

Column: 41368_2024_306_MOESM1_ESM.pdf-121-Unnamed_6; 41368_2024_306_MOESM1_ESM.pdf-122-Unnamed_6
Genes (31): AKAP12, C2, CD248, CLEC11A, CLMP, COL16A1, COL4A2, CPXM1, CRISPLD2, CTSB, CYP26B1, EML1, FAM20A, FAP, GGT5, HNMT, HTRA3, ITGBL1, LAMA2, LMO4, OLFML3, PDPN, PID1, PLOD2, RHOBTB3, ROBO1, SGIP1, SPON1, SPON2, STAT1, SVIL

Column: 41368_2024_306_MOESM1_ESM.pdf-123-Unnamed_6; 41368_2024_306_MOESM1_ESM.pdf-124-Unnamed_6
Genes (30): ANPEP, COL11A1, COL27A1, CST3, DPT, DST, FADS1, FBLN5, GLIS3, GLUL, HMCN1, ITGA8, JDP2, LOXL1, LRRC15, LSAMP, MMP14, MMP19, NID2, OMD, PTGFR, RCN3, RIPOR3, SCPEP1, SEMA5A, SH3PXD2A, SSPN, TNS3, TYMP, VASN

Column: 41368_2024_306_MOESM1_ESM.pdf-125-Unnamed_6; 41368_2024_306_MOESM1_ESM.pdf-126-Unnamed_6
Genes (29): APOD, BASP1, CEMIP, CFD, ELOVL2, EPSTI1, F2RL2, GALNT15, IDO1, ITGA11, KIAA1217, KYNU, MYL9, NEGR1, NRCAM, NTRK3, PI15, SCUBE2, SDC2, SDK1, SLC1A3, SLC6A6, SLIT3, TPM1, TPM2, UBD, VGLL3, WNT2, WNT4

Column: 41368_2024_306_MOESM1_ESM.pdf-133-Unnamed_6; 41368_2024_306_MOESM1_ESM.pdf-134-Unnamed_6
Genes (21): A2M, ADGRF5, APOLD1, CLDN5, CLEC14A, CRIP2, EFNB2, FLT1, GNG11, HEG1, HYAL2, IFI27, INSR, NHERF2, PLVAP, PODXL, RAMP2, SOX18, STC1, TIMP3, TM4SF1

Column: 41368_2024_306_MOESM1_ESM.pdf-135-Unnamed_6; 41368_2024_306_MOESM1_ESM.pdf-136-Unnamed_6
Genes (27): ADGRL4, AQP1, CAV1, CCDC3, CD93, CDH5, ENG, EPAS1, ESAM, FAM107A, GJA5, GSN, HSPG2, ICAM2, JAG2, KDR, MAST4, NES, NFIB, NPDC1, PALMD, PECAM1, PLCB1, PLXNA2, RNASE1, SEMA3G, SPARCL1

Column: 41368_2024_306_MOESM1_ESM.pdf-143-Unnamed_6; 41368_2024_306_MOESM1_ESM.pdf-144-Unnamed_6
Genes (21): ABI3BP, BPGM, BTNL9, CD79A, CD83, DIPK2B, FAM107A, HLA-DPA1, HLA-DPB1, HLA-DQB1, HLA-DRA, MPEG1, MS4A1, MYCT1, NEGR1, NFKBID, NRP2, PCDH18, RAB11FIP1, RASSF6, WDFY4

Column: 41368_2024_306_MOESM1_ESM.pdf-183-Unnamed_6; 41368_2024_306_MOESM1_ESM.pdf-184-Unnamed_6
Genes (31): C5AR1, CD14, CD163, CD300E, CPVL, CSF1R, CST3, CTSS, CYBB, FCER1G, FCGR2A, FGL2, FPR1, FPR3, GPR183, HLA-DMB, HLA-DQA1, HLA-DQB1, HLA-DRB1, HLA-DRB5, ITGB2, LAPTM5, LST1, MPEG1, MRC1, OLR1, PLAUR, PLEK, SERPINA1, TYMP, TYROBP

Column: 41368_2024_306_MOESM1_ESM.pdf-209-Unnamed_6; 41368_2024_306_MOESM1_ESM.pdf-210-Unnamed_6
Genes (24): ACAN, ADIRF, AVPR1A, CNN1, COXFA4L2, CSRP1, DES, FILIP1L, FRZB, IGFBP7, MAP1B, MYLK, NOTCH3, NR2F2, PDGFA, PPP1R14A, RCAN2, SCIN, SLC7A2, SLIT3, SMOC2, SOD3, SPARCL1, TINAGL1

Column: 41368_2024_306_MOESM1_ESM.pdf-339-Unnamed_6; 41368_2024_306_MOESM1_ESM.pdf-340-Unnamed_6
Genes (21): ADAMTS1, ASPN, CD83, COXFA4L2, EPSTI1, EVPL, F2R, FGL2, HP, MUC21, NMU, RARRES2, SELL, SERPINB9, SERPINE1, SERPINH1, SLIT3, STAB1, TGM2, TNS3, TPM1

Column: 41368_2024_306_MOESM1_ESM.pdf-379-Unnamed_6; 41368_2024_306_MOESM1_ESM.pdf-380-Unnamed_6
Genes (19): ACKR1, AQP1, CARHSP1, CFI, CRIP2, IGFBP7, JAG1, LAMC2, LCP1, MYCT1, NOSTRIN, NPDC1, NR2F2, NREP, PALMD, PLXNA2, PREX2, STAB1, WWTR1

Column: 41368_2024_306_MOESM1_ESM.pdf-381-Unnamed_6; 41368_2024_306_MOESM1_ESM.pdf-382-Unnamed_6
Genes (32): ADAMTS4, APCDD1, BMP2, CKS2, CRIM1, CRYBG3, CSRP2, DIPK2B, DUSP6, EFNB2, EIF4E, EMP2, FRZB, FSCN1, GRN, IFNG, IQGAP3, KCNN3, KCTD12, LGALS3BP, NOS3, OMD, PDGFRA, PLAU, POU2F2, PRSS23, RALGAPA2, S100A16, SERPINH1, SGK1, TMEM176A, ZWINT

Column: 41368_2024_306_MOESM1_ESM.pdf-383-Unnamed_6; 41368_2024_306_MOESM1_ESM.pdf-384-Unnamed_6
Genes (32): BCAM, BHLHE41, C1QC, CCDC71L, CD200, CDH13, COL6A2, CTSB, EGFL7, EPAS1, FJX1, FLT1, FZD4, GAS2L3, HES1, HTRA1, IFIT3, INSR, ISLR, KIF23, MASP1, MTUS1, NCAPG, NRP2, PIEZO2, PLCB1, SERPINF1, SFRP2, SMAD1, SPON2, TROAP, YPEL2

Column: 41368_2024_306_MOESM1_ESM.pdf-385-Unnamed_6; 41368_2024_306_MOESM1_ESM.pdf-386-Unnamed_6
Genes (32): ABCB1, ADAMTS2, AQP3, ATF5, C2, CCDC80, CEP55, COTL1, CYYR1, DNASE1L3, EDIL3, FAM20A, FBN1, FGFR1, G0S2, GLUL, ICAM2, ITGA10, ITGB5, JDP2, JPT1, KLF4, MS4A6A, NCOA7, PDLIM4, PPP1R14A, PTN, QPCT, RAMP1, S100A13, TMEM176B, TNFSF10

Column: 41368_2024_306_MOESM1_ESM.pdf-387-Unnamed_6; 41368_2024_306_MOESM1_ESM.pdf-388-Unnamed_6
Genes (15): APOD, ARHGAP29, CAV1, CD34, CTSC, DEPDC1, GSTP1, GZMB, HSPA1B, KIF15, LRP1, NQO1, PPFIBP1, SPARCL1, TUSC3
